Paper: PMC7982935
Gene lists read by software from the paper's tables and supplementary files (Rummagene). Names were converted to human gene symbols, whatever the organism studied; row order is not kept.

Column: fcimb-11-639620.nxml--Unnamed_0
Caption: **Table 2**  Summary of the fold changes and uncorrected p-values of selected genes from the RNA-seq data and the fold changes of infected samples in relation to uninfected samplesRNA-seqFCIL1βIL8CXCL2TNFαNFκBIAZC3H12ATCIMHIF1αVEGFAMXI1DUSP2
Genes (7): CXCL8 MXI1 VEGFA TCIM DUSP2 CXCL2 ZC3H12A
